Source: Rummagene, which extracts columns of genes from supplementary tables. Genes are given as human symbols even where the study used another organism, and not in the table's order.

Genes (727): ABCA1, ABCA13, ABCA9, ABCC12, ABCC4, ABHD12, ABHD5, ABTB3, ACSL1, ACYP2, ADAMTS6, ADAMTSL1, ADCY5, ADGRL2, ADRA1D, AFF3, AFG3L2, AGAP1, AGBL1, AHCY, AHCYL2, AIG1, AK4, AK5, AKAP13, AKAP6, ALG14, ALOX5AP, AMPD1, AMPD3, ANGPT1, ANK1, ANK2, ANK3, ANKH, ANKRD28, ANKRD44, ANKRD45, ANKRD55, ANKS1B, ANTXR1, ANXA2, AOAH, APBB2, ARAP2, ARHGAP28, ARHGAP31, ARHGAP42, ARHGEF12, ARHGEF2, ARHGEF28, ARIH2, ARMC8, ARSJ, ASAP1, ASAP2, ASB5, ASIC2, ASPSCR1, ATG5, ATOH8, ATOSA, ATP10A, ATP10B, ATP10D, ATP2B1, ATP6V0D2, ATP9A, ATXN1, AUTS2, AZIN2, BABAM2, BAIAP2, BAMBI, BBS12, BBS9, BCAR3, BCAS3, BCAT1, BCKDHB, BCL2L1, BCL9, BFSP2, BMPER, BNC2, BTBD3, C12orf42, C1QTNF7, CAB39, CACHD1, CACNG4, CADM1, CAMK2D, CAMTA1, CARD10, CARMIL1, CATSPERT, CCDC149, CCDC171, CCDC3, CCDC85C, CCDC91, CCN4, CCND3, CCNY, CCR3, CD109, CD163L1, CD2AP, CDC14B, CDCP1, CDCP2, CDK14, CDK5RAP2, CDK6, CDKAL1, CEP112, CEP128, CERS6, CFAP299, CFAP47, CFAP61, CFTR, CHCHD6, CHD6, CHD9, CHEK2, CHN1, CHN2, CHRM2, CHSY3, CLCN4, CLDN11, CLEC16A, CLOCK, CLSTN1, CMKLR1, CMTM8, CNIH3, CNKSR3, CNTN4, COBL, COL15A1, COL21A1, COL24A1, COL25A1, COL28A1, COL4A2, COL4A4, COLEC10, COLEC12, COPS8, COQ2, CPNE4, CPQ, CRACDL, CRADD, CREB3L2, CREB5, CREG2, CROCC2, CRYBG1, CRYL1, CSMD3, CTNNA2, CTNND2, CUL4B, CYB561, DAPK1, DAPL1, DDAH1, DDX31, DDX47, DENND2A, DENND2B, DERL1, DGKH, DIAPH3, DIS3L2, DNAJB12, DNAJC17, DOCK2, DOCK4, DPF3, DPYD, DPYSL3, DST, DTD1, DYNC1I1, EBF1, ECE1, EDIL3, EFHD1, EFNA5, EGFR, EIF2D, EIF4G3, ELF1, ELOVL5, EML6, ENOX1, ENPP2, ENPP7, EPHA4, EPHA5, EPS8, EPYC, ERGIC1, ESYT2, ESYT3, EXOC4, EXOC6B, EXT1, EYA2, EYA3, EYS, F2RL1, FAH, FAM13A, FAM177A1, FAM222B, FAM81A, FANCC, FAR2, FBN1, FBXL13, FGGY, FHAD1, FHIP1A, FHL2, FIP1L1, FKBP5, FN1, FNDC1, FOXN3, FOXP1, FOXP2, FPGT-TNNI3K, FRAS1, FRMD3, FRMPD4, FSTL5, FTO, FYN, GALNT10, GALNT7, GBE1, GCNT4, GDF5, GLI2, GLIS1, GLIS3, GLMN, GNA13, GNAQ, GNG12, GNG7, GOLGA3, GPC6, GRB10, GRIA2, GRM1, GTF2F2, GULP1, HDAC9, HECA, HECW2, HEMK2, HERC3, HHIP, HIP1, HIPK2, HMCN1, HMGA2, HSD17B12, HSD17B3, HSF2BP, IGF1R, IGFL2, IGSF10, IKZF3, IL1RAPL2, IL20RA, IL6R, IL7, ILDR2, ILRUN, IMMP2L, INPP4B, INPP5F, INTS11, INVS, IQCJ-SCHIP1, IQGAP2, IQSEC1, IRAK2, ITGA10, ITGB3, ITGB5, ITGB8, ITPR1, ITPR3, JAKMIP2, JARID2, JAZF1, JMJD1C, KANK4, KAZN, KCNB1, KCNH1, KCNJ15, KCNJ16, KCNK3, KCNMA1, KCNMB2, KCNT2, KDM4C, KIAA1217, KICS2, KIF13A, KIF1B, KIF25, KISS1, KLHL30, KLRC4-KLRK1, KLRD1, KLRK1, KSR1, KSR2, KTN1, LAMC1, LARS2, LGR4, LGR5, LHFPL6, LIMCH1, LIMD1, LINGO2, LINS1, LIPC, LMNA, LMO7, LPAR1, LPP, LRCH1, LRIG3, LRMDA, LRP5, LRRC1, LRRC2, LRRC28, LRRC53, LRRC71, LRRFIP1, LTBP1, LTBR, LUZP1, LY75, LY75-CD302, MACROD2, MAD1L1, MAEL, MAML2, MANEAL, MAP2, MAPK9, MB21D2, MBD4, MBNL1, MBOAT2, MCF2L2, ME1, MECOM, MED13L, MEF2C, MEGF6, MET, MGAT4A, MGLL, MICAL2, MID1, MMP20, MND1, MOB3B, MRGPRX2, MRPL1, MSI2, MTHFD1L, MTHFD2L, MTRF1, MVB12A, MYLK, MYO10, MYO1B, MYO3B, MYOF, MYPN, NAA35, NAV1, NAV2, NAV3, NBAS, NCAM1, NCEH1, NCOA2, NCOA7, NEBL, NEDD4L, NEK11, NEK6, NEMP2, NEURL1, NFIA, NFIX, NHEJ1, NIBAN2, NIPBL, NKAIN2, NLRP3, NMNAT2, NOL4, NPAS3, NPLOC4, NR2C2, NR5A2, NR6A1, NRIP1, NRP1, NRP2, NRXN1, NRXN3, NSMCE2, NTRK2, OLFML2A, OPRM1, OR4C3, OSBPL10, OXSR1, OXTR, P3H2, PACRG, PACSIN2, PALLD, PAPPA2, PAPSS1, PARD3B, PARVB, PATJ, PBX1, PCDH7, PCDH9, PCED1B, PCP4L1, PDE10A, PDE3A, PDE6A, PDE8A, PDGFC, PDGFD, PDLIM1, PDZD2, PECAM1, PER1, PGM1, PGM5, PHACTR1, PHKA1, PHLDB2, PIK3CB, PIP4K2A, PITPNC1, PITPNM2, PKIB, PKN2, PLAC1, PLCB1, PLCB4, PLCXD2, PLD1, PLEKHA2, PLEKHA5, PLEKHG1, PLEKHG4B, PLEKHM3, PLXNA2, PMS1, POLR1C, PON2, POU2F1, PPARG, PPARGC1B, PPM1E, PPM1H, PPM1L, PPP2R5C, PPP3CA, PRDM1, PRDM16, PREP, PRIM2, PRKAR2A, PRKCA, PRKCE, PRKCH, PRKN, PRR5L, PRUNE2, PTGER2, PTPN14, PTPRD, PTTG1IP, PUDP, PXDNL, QPCT, RAB11FIP4, RAB3B, RABGAP1L, RAD51B, RAPGEF4, RARRES1, RASAL2, RBKS, RBM33, RBMS3, RBPJ, RERE, RERG, RHBDD1, RIMOC1, RIN2, RIPK4, RNF220, RNF24, ROR1, ROR2, RORA, RPAP2, RPGR, RPS6KA5, RPTOR, RSPO2, RUBCNL, RUNX1, RUVBL2, RYK, SAMD12, SAP30BP, SASH1, SCFD2, SCHIP1, SCNN1A, SCOC, SEC14L1, SEM1, SEMA3D, SFXN5, SGCD, SGPP2, SH3BGRL2, SH3BP4, SH3RF1, SH3TC2, SHE, SHOC1, SHOC2, SHROOM3, SIK3, SIPA1L1, SKI, SLA, SLC12A8, SLC16A12, SLC1A3, SLC24A2, SLC25A13, SLC25A21, SLC2A12, SLC38A4, SLC39A11, SLC44A3, SLC47A1, SLC8A1, SLC9A2, SLCO2A1, SLIT2, SLIT3, SMAD3, SMARCA2, SMCO4, SMIM31, SND1, SNTB1, SNTG1, SOCS5, SORCS2, SORT1, SOX5, SPAG16, SPAG17, SPATA9, SPECC1L, SPHKAP, SPIDR, SPMIP2, SPOCK1, SPTBN1, SPTLC3, SRPX, SSUH2, ST6GALNAC3, ST6GALNAC5, STARD13, STEAP3, STK17B, STON2, STXBP4, SUGCT, SULF1, SUMF1, SVIL, SYBU, SYNDIG1, SYNM, SYTL2, SYTL5, TANC2, TBC1D4, TBC1D5, TBPL1, TCF7L2, TENM2, TENM3, TET1, TEX48, TG, TGFBR2, TGFBR3, TGFBRAP1, THADA, THRB, THSD4, TIAM2, TIPARP, TLCD4, TLCD4-RWDD3, TLE4, TLN2, TMCC1, TMCC3, TMEFF2, TMEM108, TMEM178B, TMEM232, TMEM255B, TMEM74, TMTC1, TNFSF4, TNIK, TNNI3K, TNPO3, TNRC6C, TNS3, TOP1, TRA, TRAF3, TRAK1, TRDN, TRERF1, TRIM29, TRIM37, TRIP10, TRMT11, TRPC4, TRPM3, TRPM8, TRPS1, TRPV2, TSC22D2, TSEN2, TSHR, TTC28, TXLNB, TXNDC16, UACA, UBAC2, UBE2H, UBOX5, UCK1, ULK4, UMAD1, UNC13C, UQCC1, USH2A, USP12, USP9X, UST, VAV3, VMP1, VOPP1, VPS13D, VPS50, VWA8, WARS2, WDR17, WDR70, WFDC3, WWC1, WWC2, XIRP2, YAE1, ZBTB16, ZCCHC14, ZCCHC7, ZDHHC14, ZEB2, ZFHX3, ZMIZ1, ZMYND8, ZNF365, ZNF385D, ZNF395, ZNF608, ZNF7, ZNF714, ZNF782, ZNF99, ZNRF3
Column: 41420_2025_2541_MOESM3_ESM.xlsx-AR-IP-DHT_peak-gene-symbol

Genes (550): ABCB9, ABTB2, ACBD4, ACOXL, ACSM6, ACYP2, ADAMTS16, ADAMTS6, ADGRG1, ADTRP, AFAP1, AFF3, AHNAK, AIP, AK5, AKAP19, ALDH3B1, ALK, AMIGO2, ANK3, ANO2, ANO3, ANP32A, ANTXR1, ANXA2, AOPEP, APBB2, APOL3, APOLD1, ARHGAP18, ARHGAP28, ARHGAP31, ARHGAP32, ARHGAP42, ARHGEF28, ARHGEF37, ARID5B, ARMC7, ARNT2, ASAP2, ASB5, ASIC4, ASIP, ASPRV1, ASPSCR1, ASTN2, ASXL1, ATF1, ATF4, ATL1, ATOH8, ATP6V1E2, ATRIP, ATRNL1, AXL, BABAM2, BASP1, BAZ2B, BBC3, BCAR3, BCL2L1, BCL9L, BICRAL, BMF, BNC2, BNIP1, BNIP3L, BTBD19, BTD, BUB1B-PAK6, C2CD3, C5orf34, CAPSL, CAPZA1, CAV3, CBX3, CBX5, CCDC85C, CCDC9B, CCN4, CCT7, CD163L1, CDC20B, CDC42EP1, CDH13, CDK6, CDKN1A, CENPL, CFAP57, CFLAR, CHCHD5, CHD2, CHD3, CHRAC1, CILK1, CLEC2B, CLEC4A, CLIP4, CMSS1, CNBD2, CNIH3, COL22A1, COL28A1, COL5A2, COLEC12, COMT, COMTD1, CPA5, CPSF4L, CRADD, CREB3L1, CRYAB, CSDE1, CSPP1, CUBN, CUEDC1, CUL4A, CYP24A1, DAG1, DAP, DARS2, DCAF10, DCAF8, DCLK2, DCTN6, DENND2B, DENND3, DIS3L, DISC1, DKK1, DLGAP1, DMGDH, DNM3, DOCK3, DPF3, DUSP4, E2F3, EDIL3, EEF1A1, EEPD1, EFCAB5, EGFR, EGLN3, EHD4, EIF3D, EIF4A2, EIF4B, ENO1, EPC1, EPC2, EPS8, ERGIC1, EWSR1, EXT1, EXTL3, FAM81A, FANCD2, FBXL13, FGF1, FGGY, FHL2, FILIP1L, FLNB, FNDC1, FOXA2, FOXM1, FOXP1, FRMD6, FTO, GALNT10, GARIN2, GAS6, GGA1, GLIPR2, GLIS3, GNAI2, GNG12, GNG7, GOLGA1, GPHN, GPR19, GPX8, GSG1, GSN, GTPBP2, GULP1, H1-2, H1-4, H2AC12, H2BC11, H2BC12, H3C2, H3C4, HCFC1R1, HDAC7, HEXB, HEXIM2, HKDC1, HMCN1, HMG20A, HNMT, HNRNPA2B1, HNRNPDL, HNRNPH3, HNRNPK, HNRNPUL1, HORMAD2, HOXB7, HOXC4, HOXC5, HOXC6, HPS4, HS1BP3, HSF2BP, HSPB8, HSPD1, HTR1D, IFIT3, IFT74, IGF1R, IGF2BP1, IGFBP5, IGFL2, IL18, IL7R, INPP4B, IQGAP2, IRF2BPL, ITGB8, JAZF1, JPH2, JRK, KCNIP1, KCNMA1, KIAA0825, KIRREL1, KLRD1, KMT2E, KNSTRN, KRT8, KRT80, KRT81, KRT86, LDLRAD4, LEPROTL1, LFNG, LHFPL7, LIF, LIMCH1, LIMS1, LIN28B, LIPC, LMNA, LOXL2, LRMDA, LRRC2, LRRC41, LRRC4C, LTAP1, LTBP2, LURAP1L, LZIC, MAD2L1BP, MALL, MAML2, MARCHF1, MATN1, MB21D2, MBD6, MBNL2, MBOAT4, MBP, MCTP2, ME3, MESD, METTL4, MICAL2, MIDEAS, MLLT10, MMP24, MMP24-AS1-EDEM2, MOK, MRPL33, MRPS28, MRTFA, MYH9, MYLK, MYO10, MYO1D, MYO5C, MYPN, NAA38, NACA, NAV1, NCAM1, NDUFC2-KCTD14, NEDD9, NEK6, NF2, NFE2L2, NFIB, NFIX, NFKBIZ, NFYC, NHSL1, NHSL3, NIBAN1, NINJ2, NMNAT1, NNMT, NPM1, NR3C1, NR6A1, NRP1, NRP2, NSD1, NT5DC4, NTM, NTRK3, NUAK1, OGFOD2, OLFML2A, OPA3, OSBPL10, PAK6, PALLD, PALM2AKAP2, PBLD, PCED1B, PCID2, PCLO, PCNA, PDCD1LG2, PDE1C, PDE4B, PDE4D, PDGFC, PDGFRB, PDLIM2, PDZD2, PFKM, PGPEP1, PHF19, PHLDB2, PIEZO2, PKD1L1, PLAC1, PLAC8, PLB1, PLCXD2, PLD1, PLEKHA6, PMEPA1, PNN, POLE, POLR1C, POU2F2, PPFIBP1, PPP1R1C, PRICKLE2, PRKCA, PRKCE, PRKCH, PRM3, PRMT8, PRR11, PRR16, PRRX2, PRSS23, PSG1, PTK2B, PTPA, PTPN1, PTPRG, PTPRR, PXMP2, PXN, RAB11FIP4, RAB34, RABL6, RAD51B, RAD51C, RANGAP1, RAP1A, RAPGEF2, RASAL2, RBKS, RBM39, RBMS3, RFX7, RGS20, RHNO1, RIMS3, RMI1, RNF220, RNLS, ROCK2, ROPN1L, RPL24, RPL27A, RPL4, RPL41, RPS29, RPS8, RSRC2, RTKN2, RUNX2, RUSC2, S100A2, SACK1F, SAMD4A, SAP30BP, SCAF8, SCARA3, SCARA5, SCIN, SCTR, SDC2, SEC14L1, SEH1L, SEMA3A, SEMA3C, SEMA3D, SEMA3E, SENP1, SF3B3, SGCG, SH3BP4, SH3RF3, SHARPIN, SHB, SHC1, SHOC1, SHROOM3, SKA2, SLC2A1, SLC39A11, SLC39A12, SLC3A2, SLC60A2, SLC8A1, SLC8A3, SLTM, SMAD3, SMOC1, SNAPC1, SNX12, SOCS2, SPATA9, SPEF2, SPTB, SRSF1, SRSF5, SSH1, SSUH2, ST3GAL3, ST7L, STARD13, STN1, SUDS3, SUFU, SUSD1, SYTL3, TBC1D5, TBL1XR1, TCP11L1, TEK, TENM2, TENM3, TEX14, TEX9, TFPI, TGFBI, TGFBRAP1, TGIF1, THSD4, TIAM2, TLCD4, TLCD4-RWDD3, TLN2, TM4SF4, TMEM217, TMEM230, TMEM268, TMEM45A, TMIGD3, TNFRSF12A, TNFRSF1A, TNFSF8, TNIP3, TNRC6B, TNRC6C, TOGARAM2, TOPORS, TPD52, TRA, TRA2B, TREX1, TRIM28, TRIM55, TRIO, TRPM8, TSGA10, TSKU, TSPAN5, TTC28, TXN2, TXNRD2, TYMS, TZMP1, UBAP2L, UNK, UPK2, UPP1, UQCC1, UST, VIM, VMP1, VPS50, VWF, WDR25, WNT7A, WWC1, XCR1, ZBTB20, ZBTB38, ZC3H4, ZC3H6, ZDHHC4, ZFAT, ZFHX3, ZFP36L1, ZFP64, ZFP82, ZKSCAN3, ZMIZ1, ZMPSTE24, ZMYND8, ZNF283, ZNF335, ZNF384, ZNF395, ZNF404, ZNF532, ZNF566, ZNF607, ZNF608, ZNF76, ZP3, ZSCAN31
Column: 41420_2025_2541_MOESM3_ESM.xlsx-BRD4-IP-DMSO_peak-gene-symbol

Genes (2458): A4GALT, AAR2, ABCB9, ABCC3, ABCG2, ABI2, ABLIM1, ABLIM2, ABLIM3, ABTB2, ACER3, ACOT2, ACOXL, ACP2, ACSF3, ACSM6, ACTB, ACTMAP, ACTN1, ACVR1B, ACVR2B, ACYP1, ACYP2, ADA, ADAM12, ADAMTS16, ADAMTS18, ADAMTS3, ADAMTS6, ADAMTSL3, ADCY7, ADCY8, ADCY9, ADGB, ADGRG1, ADGRG5, ADGRG6, ADGRL3, ADK, ADNP, ADNP2, ADORA2B, ADPRH, ADRA1B, ADRM1, ADTRP, AEBP2, AFAP1, AFF3, AFG1L, AFG2B, AGAP2, AGRN, AHDC1, AHNAK, AHNAK2, AIFM2, AJM1, AJUBA, AK5, AK8, AKAP19, AKIRIN2, AKNAD1, ALDH1L1, ALDH3B1, ALDOA, ALG10, ALG10B, ALG14, ALG8, ALK, ALKBH3, ALKBH8, ALOX5AP, AMIGO2, AMN1, AMOTL2, AMPD2, AMZ1, ANK1, ANKAR, ANKFN1, ANKRD11, ANKRD13B, ANKRD17, ANKRD28, ANKRD33B, ANKRD44, ANKRD50, ANKUB1, ANO2, ANO3, ANO6, ANP32A, ANP32B, ANP32E, ANTXR1, ANXA1, ANXA11, ANXA2, ANXA3, AOAH, AOPEP, AP3B1, AP3S2, AP4M1, AP4S1, AP5S1, APBB2, APC, APEH, APIP, APOBEC3C, APOL3, APOL6, APOLD1, AQP1, ARFGEF1, ARHGAP18, ARHGAP19, ARHGAP21, ARHGAP22, ARHGAP28, ARHGAP29, ARHGAP31, ARHGAP32, ARHGAP42, ARHGEF1, ARHGEF16, ARHGEF28, ARHGEF3, ARHGEF37, ARID1A, ARID1B, ARID5B, ARMC7, ARMCX4, ARMH4, ARPIN-AP3S2, ARRDC3, ARRDC5, ARSJ, ASAP1, ASAP2, ASB5, ASCC1, ASPRV1, ASPSCR1, ASTN2, ASXL1, ATF1, ATF4, ATF7IP, ATL1, ATL3, ATN1, ATOH8, ATOSB, ATP10A, ATP11A, ATP1A1, ATP1A2, ATP1B1, ATP5F1A, ATP5MC2, ATP5MF, ATP5MF-PTCD1, ATP6V0A1, ATP6V0C, ATP6V0D2, ATP6V1E2, ATP8B4, ATP9B, ATRIP, ATRNL1, ATRX, ATXN1, ATXN7L1, ATXN7L2, ATXN7L3, AURKA, AVEN, AVL9, AXDND1, AXL, AZI2, AZIN2, B4GALT1, B4GALT2, B4GALT5, BABAM2, BAHCC1, BAIAP2L1, BANF1, BANP, BASP1, BAZ1B, BAZ2A, BAZ2B, BBC3, BBLN, BCAR3, BCAT1, BCKDHB, BCL2L1, BCL2L13, BCL2L2-PABPN1, BCL3, BCL7B, BCL7C, BCL9L, BCLAF1, BCOR, BEGAIN, BEX3, BFSP1, BICC1, BICRAL, BIN1, BIRC5, BLACAT1, BLOC1S1, BMAL1, BMF, BMI1, BMP4, BNC2, BNIP1, BNIP3L, BOC, BRIP1, BRPF3, BSG, BTBD1, BTBD19, BTD, C10orf88, C11orf52, C11orf58, C11orf68, C11orf71, C12orf43, C14orf39, C15orf61, C17orf75, C18orf63, C19orf12, C1orf116, C1orf198, C1orf53, C22orf39, C2CD3, C2orf92, C3orf49, C4orf36, C4orf51, C5, C5orf34, C5orf46, C6orf132, C6orf62, C6orf89, C7orf57, C8orf33, C8orf82, CA11, CA12, CABP1, CACNA1H, CACNG6, CADM1, CADM4, CADPS, CALM1, CALM2, CAMK1D, CAMK2A, CAMK2D, CAMKMT, CAPRIN1, CAPSL, CAPZA1, CAPZB, CARD10, CARD8, CASD1, CAST, CASZ1, CAV1, CAV3, CBLN3, CBX2, CBX3, CBX5, CBX6, CCDC102A, CCDC106, CCDC107, CCDC138, CCDC142, CCDC25, CCDC3, CCDC30, CCDC7, CCDC85C, CCDC91, CCDC97, CCDC9B, CCN5, CCNB1, CCND1, CCND2, CCNI, CCNT1, CCNT2, CCR10, CCSAP, CCT4, CCT5, CCT6B, CCT7, CD163L1, CD27, CD58, CD9, CDA, CDC20, CDC20B, CDC42, CDC42BPG, CDC42EP3, CDC42SE1, CDC50A, CDCA2, CDH13, CDH23, CDH5, CDH8, CDK1, CDK13, CDK14, CDK15, CDK2AP1, CDK4, CDK5RAP2, CDK5RAP3, CDK6, CDK9, CDKN1A, CDKN2A, CEBPB, CEBPD, CECR2, CELF1, CELF2, CENPA, CENPC, CENPL, CENPO, CENPS, CENPS-CORT, CEP112, CEP128, CEP192, CEP83, CERS2, CERS6, CFAP221, CFAP418, CFAP57, CFAP95, CFL1, CFLAR, CGAS, CGGBP1, CHAC1, CHCHD4, CHCHD5, CHD1, CHD2, CHD3, CHD5, CHLSN, CHN1, CHRAC1, CHRM5, CHRNA2, CHTOP, CIB1, CIB2, CIC, CIDEA, CILK1, CIZ1, CKAP2L, CKAP4, CLCF1, CLDND1, CLEC2B, CLIP1, CLIP4, CLOCK, CLTCL1, CMSS1, CMTM7, CNBP, CNFN, CNIH3, CNOT1, CNOT11, CNOT8, CNRIP1, COA1, COA7, COG4, COL16A1, COL1A1, COL1A2, COL22A1, COL27A1, COL5A2, COL6A3, COL8A1, COLEC12, COLGALT2, COMMD1, COMMD3-BMI1, COMMD4, COMT, COMTD1, COPS6, COPZ2, COQ8B, COX16, COX4I1, CPA5, CPEB4, CPED1, CPNE1, CPPED1, CPSF7, CPT1A, CRACR2A, CRADD, CREB3L1, CREB3L4, CREBL2, CREG2, CROCC, CRPPA, CRTAC1, CRYAB, CRYBA4, CRYBB1, CRYL1, CSAD, CSDE1, CSE1L, CSKMT, CSNK1E, CSRNP1, CSTF1, CTDSP1, CTDSP2, CTDSPL, CTDSPL2, CTNNA3, CTNNB1, CTNND1, CTPS1, CTSZ, CTTNBP2NL, CUBN, CUEDC1, CUL2, CUL4A, CUL5, CUL7, CUTC, CWC22, CXXC1, CXXC5, CYB561, CYC1, CYP24A1, CYRIB, CYS1, DAAM1, DACT1, DAG1, DAP, DAPK1, DARS1, DARS2, DBN1, DBNDD1, DBNDD2, DBP, DCAF10, DCAF5, DCAF6, DCAF8, DCAKD, DCLK2, DCP1A, DCTD, DCTN6, DCUN1D2, DDAH1, DDB2, DDC, DDIT4, DDR2, DDX1, DDX19B, DDX28, DDX47, DDX5, DDX50, DDX54, DDX59, DDX6, DEDD, DEK, DEMA1, DENND2A, DENND2B, DENND3, DENND6A, DEPDC1, DEPP1, DET1, DGKI, DHFR2, DHX15, DIAPH1, DICER1, DIPK1A, DIPK1B, DIS3L, DISC1, DKK1, DKK3, DLG1, DLG2, DLGAP1, DLGAP4, DMAC2, DMAC2L, DMKN, DMTF1, DMTN, DNA2, DNAH11, DNAJA1, DNAJB1, DNAJB12, DNAJC1, DNAJC7, DNAJC9, DNLZ, DNM1, DNM1L, DNM3, DOCK1, DOCK2, DOCK3, DOCK5, DOT1L, DPF3, DPH6, DPP8, DPT, DPY19L4, DPYD, DPYSL2, DRC3, DRC4, DRC8, DRC9, DST, DTX3, DTX3L, DUS2, DUS3L, DUSP4, DUT, DYNC2I2, DYNLRB2, DYRK1A, E2F3, E2F6, ECE1, EDIL3, EEF1A1, EEF1A2, EEF1G, EFCAB5, EFEMP1, EFHB, EFNA1, EFNA4, EFNA5, EGFR, EGLN3, EHD1, EHD2, EHD4, EIF1, EIF3A, EIF3D, EIF4B, EIF4E, EIF4EBP1, EIF4G1, EIF4G2, EIF4G3, EIF4H, ELK4, ELMO1, ELOVL1, ELOVL5, ELOVL6, ELP3, ELP4, EME2, EML3, ENAH, ENO1, ENO3, ENOSF1, EOGT, EPAS1, EPB41L3, EPB41L4A, EPC1, EPC2, EPDR1, EPG5, EPHA2, EPHA3, EPHB2, EPHB3, EPHX1, EPM2A, EPN2, EPS8, EPS8L2, ERAP1, ERBIN, ERCC1, ERCC6L2, ERF, ERGIC1, ERI2, ERI3, ERLEC1, ERMAP, ESCO2, ETAA1, ETS1, ETV4, EVA1A, EVA1C, EVPL, EWSR1, EXD2, EXOC3L4, EXT1, EXT2, EXTL3, EYA2, FADD, FADS2, FAF2, FAM107A, FAM111A, FAM114A1, FAM13C, FAM169A, FAM171A1, FAM181B, FAM186A, FAM20B, FAM219B, FAM228B, FAM241A, FANCC, FANCL, FAP, FBXL13, FBXL17, FBXO24, FBXO7, FBXW4, FBXW5, FEM1B, FEN1, FER, FERMT2, FGF1, FGF21, FGFR1, FGGY, FHAD1, FHIP2A, FHL2, FHL3, FILIP1L, FIZ1, FJX1, FKBP5, FKRP, FLI1, FLNB, FMN2, FMNL1, FMNL2, FMNL3, FNDC1, FNDC7, FOSL2, FOXA2, FOXB1, FOXM1, FOXN3, FOXP1, FRA10AC1, FRAS1, FRMD4A, FRMD5, FRMD6, FRMPD4, FRYL, FSCN1, FSCN2, FSD1L, FTO, FUBP1, FURIN, FUS, FUT1, FXR1, FXYD6, FXYD6-FXYD2, FZD6, G3BP1, GABARAP, GABPB2, GADD45A, GALK2, GALNT10, GALNT15, GALNT17, GALNT2, GAP43, GAPDH, GARIN2, GAS6, GASK1B, GBE1, GCA, GCC2, GCH1, GCOM1, GDF10, GDPD4, GDPD5, GEMIN4, GEMIN7, GFAP, GFER, GFOD1, GFPT2, GGA1, GIN1, GINS1, GINS3, GIPC2, GJC1, GLDC, GLI2, GLIPR2, GLIS3, GLP2R, GLRB, GMEB1, GMFB, GNA12, GNA13, GNA15, GNAQ, GNG7, GNPNAT1, GOLGA1, GORASP2, GPBP1, GPC5, GPC6, GPCPD1, GPD2, GPHN, GPR155, GPR156, GPR19, GPR75-ASB3, GPRC5A, GPX8, GRAMD1A, GRAP2, GRB7, GRHPR, GRIA1, GRID1, GRID2, GRIK4, GRIN2B, GRINA, GRIP1, GRK3, GRK5, GRM5, GRXCR2, GSAP, GSE1, GSG1, GSK3B, GSN, GSS, GTF2A1, GTF2F2, GTF2H5, GTF2I, GTF2IRD2B, GTF3C2, GTF3C5, GTF3C6, GTPBP2, GTPBP8, GUCD1, GYG2, H1-1, H1-10, H1-4, H2AC11, H2AC15, H2AC20, H2AC21, H2AC7, H2BC12, H2BC21, H2BC4, H2BC5, H2BC7, H3-3A, H3C10, H3C4, H3C6, H4C3, H4C9, H6PD, HADHA, HADHB, HAUS8, HCFC1, HCFC1R1, HCK, HDAC7, HDGF, HDGFL3, HDLBP, HEATR4, HEBP2, HECTD2, HECW1, HEMK2, HEXB, HEXIM1, HEXIM2, HHIP, HIF1A, HINT1, HIPK3, HIVEP1, HIVEP2, HIVEP3, HM13, HMBOX1, HMCN1, HMG20A, HMGA1, HMGA2, HMGB2, HMGN2, HMGXB4, HMMR, HNRNPA1, HNRNPA2B1, HNRNPA3, HNRNPC, HNRNPD, HNRNPDL, HNRNPF, HNRNPH2, HNRNPH3, HNRNPK, HNRNPLL, HNRNPUL1, HORMAD2, HOXA11, HOXA3, HOXA4, HOXB6, HOXB7, HOXC4, HOXC5, HOXC6, HOXC9, HPCAL1, HPS4, HRCT1, HRH1, HROB, HS1BP3, HS3ST3A1, HSD17B12, HSF2BP, HSF5, HSP90AA1, HSPA8, HSPB2, HSPB7, HSPB8, HSPD1, HTATIP2, HTR1D, HUS1, IFFO1, IFFO2, IFI16, IFT122, IGDCC4, IGF1R, IGF2BP1, IGF2BP3, IGF2R, IGFBP7, IGFL2, IGL, IGSF10, IHO1, IKBKB, IL17RD, IL18, IL1RAP, IL20RA, IL23A, IL6R, IL7R, ILDR2, ILF3, ING3, INHBA, INO80, INO80B, INPP4B, INTS14, INTS15, INTS2, INTS6, IQCB1, IQCJ-SCHIP1, IQGAP2, IRAG1, IRAK2, IREB2, IRF2BP2, IRF2BPL, ISG20L2, ITGA3, ITGA7, ITGB1, ITGB2, ITGB3, ITGB5, ITGB8, ITPR1, IWS1, JADE1, JADE2, JAG1, JAM2, JAZF1, JMJD1C, JOSD1, JPH4, JPT2, JRK, KAT14, KATNBL1, KATNIP, KAZALD1, KBTBD2, KCMF1, KCNH1, KCNK3, KCNMA1, KCNN4, KCTD15, KCTD19, KCTD20, KDM2B, KDM3A, KEAP1, KHNYN, KIAA0319L, KIAA0586, KIAA0825, KIAA1217, KIAA1671, KIAA1755, KIF13B, KIF18B, KIF23, KIF5B, KIRREL1, KIRREL3, KLF5, KLF6, KLF7, KLHDC2, KLHL25, KLHL27, KLK6, KLRD1, KMT2D, KMT2E, KMT5B, KNSTRN, KNTC1, KPNB1, KRCC1, KRT7, KRT8, KRT80, KRT81, KRT86, KRTAP21-3, KTN1, L3HYPDH, L3MBTL2, L3MBTL4, LAMA5, LAMTOR5, LARP1, LAYN, LBHD1, LBX2, LDB1, LDLRAD3, LDLRAD4, LEKR1, LEMD2, LEPR, LEPROT, LEPROTL1, LETM2, LFNG, LGALS3BP, LGR6, LIF, LIFR, LIG3, LIMA1, LIMCH1, LIMS1, LIN28B, LIN9, LIPC, LIPT1, LMNA, LMNB1, LNX1, LOC102724877, LOC107985876, LOC112694756, LOC400499, LOC730098, LOXL1, LOXL2, LPCAT4, LPIN1, LRCH4, LRMDA, LRP2BP, LRRC20, LRRC23, LRRC28, LRRC36, LRRC41, LRRC49, LRRC4C, LRRC8A, LRRC8B, LRRC8D, LSM4, LTAP1, LTBP2, LTV1, LURAP1L, LY6K, LYRM9, LZIC, LZTS2, MACF1, MACROH2A2, MAEL, MAF1, MAFK, MALL, MALSU1, MAML2, MAML3, MANSC4, MAP3K20, MAP3K4, MAP3K7CL, MAPK1IP1L, MAPK8IP3, MAPK9, MAPKBP1, MARCHF1, MARCHF10, MARCHF6, MARCHF7, MARCKSL1, MAST2, MAST4, MATN2, MAZ, MB21D2, MBD6, MBLAC1, MBNL1, MBNL2, MBOAT4, MBP, MBTD1, MCC, MCL1, MCMBP, MCU, MDGA1, MDK, MDM2, MDM4, ME3, MECR, MED1, MED15, MEF2A, MEF2C, MEGF10, MEIG1, MELK, MEMO1, MEPCE, MESD, METTL25B, METTL4, MFAP2, MFAP3L, MGA, MGLL, MGME1, MIA2, MICAL2, MID1, MIDEAS, MIEF1, MIMS1, MIOS, MIP, MIS18BP1, MISP, MKI67, MKKS, MKS1, MLH3, MLLT10, MMADHC, MMP14, MMP2, MMP20, MMP24, MMP24-AS1-EDEM2, MN1, MNAT1, MNT, MOB3B, MORF4L1, MPC2, MPDU1, MPDZ, MPL, MPP7, MRAS, MRC1, MROH8, MRPL1, MRPL24, MRPL40, MRPL48, MRPL51, MRPL53, MRPS16, MRPS25, MRPS27, MRTFA, MSANTD2, MSH6, MSI2, MSL1, MSL2, MSRB2, MSRB3, MTA3, MTCL1, MTCL2, MTHFD1L, MTHFD2, MTHFD2L, MTHFS, MTIF2, MTMR2, MTO1, MTX3, MUS81, MVB12B, MXI1, MYEF2, MYEOV, MYH9, MYL12A, MYL2, MYLK, MYO18B, MYO1C, MYO1D, MYO1E, MYO3B, MYO5B, MYOF, MYPN, MYRIP, MZT2A, N4BP2, NAA25, NAA38, NABP1, NACA, NACC2, NADK2, NAE1, NAPSA, NARF, NAV1, NAV2, NAV3, NBN, NBR1, NCAM1, NCKIPSD, NCOA5, NCOA6, NCOR1, NCOR2, NCSTN, NDUFB4, NDUFB5, NDUFC2-KCTD14, NDUFV2, NEBL, NEDD4, NEDD9, NEK11, NEK6, NELFCD, NEMF, NEMP1, NF2, NFE2L2, NFIA, NFIB, NFIC, NFIX, NFKBIZ, NFS1, NFX1, NFYC, NGEF, NGRN, NHLRC2, NHSL3, NIBAN2, NID1, NIN, NINJ2, NIPSNAP1, NIPSNAP2, NKIRAS1, NKX2-1, NLRP8, NLRX1, NME1-NME2, NME2, NME4, NME7, NMI, NMNAT1, NNMT, NOL12, NOL3, NOL4L, NOP58, NOTCH3, NOX4, NPAS3, NPEPL1, NPFFR1, NPLOC4, NPM1, NR1D1, NR1H3, NR3C1, NR6A1, NREP, NRG1, NRG3, NRP1, NRP2, NRXN2, NRXN3, NSD1, NSMCE2, NSRP1, NSUN3, NT5C, NT5C1B-RDH14, NT5DC3, NTM, NUAK1, NUCB2, NUCKS1, NUDCD3, NUDT3, NUDT8, NUMA1, NUP153, NUP35, NXPH2, OARD1, OBSL1, OCIAD1, ODAD1, ODC1, OGFOD2, OLFML2A, OLFML2B, OR9Q1, OSBPL10, OSBPL3, OSGEPL1, OTULIN, OXA1L, OXCT1, OXLD1, P2RX3, P3H4, PAFAH1B1, PAFAH1B2, PAFAH1B3, PAIP1, PAK1, PALLD, PALM2AKAP2, PALS1, PALS2, PAN2, PANK1, PAQR7, PARD3, PARD3B, PARP10, PARP11, PARP4, PARP9, PATZ1, PAX8, PBLD, PBX1, PCBD2, PCBP1, PCBP2, PCED1B, PCF11, PCGF1, PCID2, PCIF1, PCLO, PCNA, PCNP, PCNX1, PCNX2, PCNX4, PCSK5, PCSK7, PDAP1, PDCD1LG2, PDCL3, PDE1C, PDE2A, PDE4B, PDE4D, PDE6A, PDE8A, PDGFA, PDGFC, PDGFRB, PDHB, PDHX, PDIA6, PDLIM7, PDSS1, PDZD2, PEBP4, PELI2, PET117, PEX13, PEX14, PEX7, PFDN4, PFKFB4, PFKM, PFN1, PFN2, PFN4, PGGT1B, PGLS, PGPEP1, PHF19, PHF2, PHLDB2, PHYHIP, PICALM, PIDD1, PIEZO2, PIF1, PIGL, PIGO, PIGV, PIP5KL1, PITPNM2, PJVK, PKD1L1, PKD1L2, PKIB, PKM, PLA2G6, PLAC1, PLAC8, PLB1, PLCB4, PLCD3, PLCXD2, PLCXD3, PLEC, PLEKHA2, PLEKHA5, PLEKHG2, PLK2, PLPP4, PLXNA1, PLXNB2, PMEPA1, PNN, PNRC2, POGK, POGZ, POLDIP2, POLDIP3, POLE, POLE2, POLR1B, POLR1C, POLR2M, POLR3C, POLR3D, POMK, PON2, POU2F2, POU6F1, POU6F2, PPA2, PPARD, PPARGC1B, PPCS, PPFIBP1, PPIA, PPIL1, PPIL2, PPM1A, PPP1R1C, PPP1R3E, PPP1R3F, PPP1R9A, PPP2R1B, PPP2R2A, PPP2R5C, PPP2R5E, PPP4R1, PPP4R2, PPP4R3A, PPP4R3B, PPT1, PRC1, PRCP, PRDM11, PRDM6, PRDX1, PRELID3A, PRELP, PRICKLE2, PRIM1, PRKAA1, PRKAG2, PRKAR1B, PRKCA, PRKCE, PRKCH, PRKG1, PRM3, PRMT1, PRMT2IP, PRR11, PRR12, PRR16, PRR19, PRR5, PRR5L, PRR7, PRRC2B, PRSS23, PRTFDC1, PSCA, PSD2, PSD3, PSD4, PSG1, PSG4, PSG5, PSG9, PSMA4, PSMA7, PSMB1, PSMB5, PSMC3, PSMC6, PSMG2, PTBP1, PTBP2, PTCH1, PTCHD4, PTGES3, PTGES3L-AARSD1, PTGR2, PTK2, PTK2B, PTP4A1, PTPA, PTPN1, PTPN11, PTPN14, PTPN18, PTPN2, PTPN9, PTPRE, PTPRG, PTPRJ, PTPRM, PTPRN2, PTPRQ, PTPRR, PUM1, PUM2, PUM3, PUS10, PXMP2, PXN, PXT1, PYGO1, PYM1, PYROXD2, QRICH1, QSER1, R3HDM2, RAB11FIP1, RAB1A, RAB1B, RAB23, RAB27B, RAB34, RAD18, RAD21, RAD23A, RAD23B, RAD51B, RAD51C, RAD51D, RAD52, RAI1, RAI14, RAMP1, RAN, RANGAP1, RAP1A, RAP1GAP2, RAPGEF2, RAPGEF3, RAPGEF4, RARA, RARG, RASAL2, RASEF, RASGRF1, RASSF1, RASSF4, RBFOX1, RBFOX3, RBIS, RBKS, RBM12, RBM12B, RBM15B, RBM19, RBM20, RBM25, RBM39, RBM43, RBM5, RBM7, RBMS3, RBPJ, RBPMS, RBSN, RCAN2, RCC1, RCC1L, RCN1, RDH14, RDX, RECK, REEP3, RELA, REV1, RFWD3, RFX2, RFX3, RFX7, RGL1, RGS20, RGS3, RGS6, RGS7, RGS9, RHBDD3, RHNO1, RHOBTB1, RHOBTB3, RHOQ, RIMKLB, RIMOC1, RIMS3, RIOX2, RIPK1, RLF, RMDN1, RMDN2, RMI1, RMI2, RNASEH2B, RNF115, RNF121, RNF135, RNF150, RNF213, RNF214, RNF217, RNF220, RNPS1, ROBO1, ROCK2, ROMO1, ROPN1L, ROR1, RPA3, RPL10A, RPL11, RPL13, RPL13A, RPL15, RPL17, RPL17-C18orf32, RPL19, RPL22L1, RPL23, RPL23A, RPL24, RPL26, RPL26L1, RPL27A, RPL29, RPL3, RPL31, RPL35, RPL35A, RPL36, RPL36A-HNRNPH2, RPL36AL, RPL37, RPL37A, RPL4, RPL41, RPL5, RPL6, RPL7, RPL7L1, RPL8, RPL9, RPRD1B, RPS10, RPS10-NUDT3, RPS11, RPS15A, RPS19, RPS20, RPS23, RPS26, RPS27, RPS27L, RPS3, RPS3A, RPS6, RPS8, RPSA, RPTOR, RRP36, RSBN1L, RSF1, RSL1D1, RSPH3, RSPO3, RSPRY1, RSRC2, RTEL1, RTKN2, RTN4, RUNX1, RUNX1T1, RUNX2, RUNX3, RUSC2, RYK, S100A10, S100A13, S100A2, S100PBP, SAMD4A, SAP30BP, SARAF, SARDH, SBF2, SBSPON, SCAF1, SCAF8, SCARA3, SCARA5, SCHIP1, SCIN, SCN7A, SCNN1A, SCRN1, SCTR, SCX, SCYL3, SDC1, SDC2, SDHD, SDK1, SDK2, SDR39U1, SDR42E1, SEC14L1, SEC14L2, SEC61G, SEH1L, SEMA3A, SEMA3C, SEMA3D, SEMA3E, SEMA4C, SEMA6B, SENP1, SENP6, SENP7, SEPHS1, SEPTIN2, SEPTIN4, SEPTIN7, SEPTIN8, SERBP1, SERF2, SERPINE1, SERPINE2, SERPING1, SERPINH1, SERTAD1, SERTAD2, SET, SETDB1, SEZ6L, SF1, SF3B3, SFMBT1, SFMBT2, SFR1, SFT2D3, SFXN1, SFXN5, SGCE, SGCG, SH2D6, SH3BGRL3, SH3BP4, SH3PXD2A, SH3RF1, SH3RF3, SH3TC2, SHARPIN, SHB, SHC1, SHF, SHISA9, SHLD1, SHOC1, SHROOM3, SHTN1, SIAH1, SIN3A, SIPA1L1, SIPA1L3, SIRT1, SIX4, SKA2, SKAP1, SKIDA1, SLA, SLC12A3, SLC12A8, SLC12A9, SLC1A3, SLC20A1, SLC20A2, SLC22A2, SLC22A5, SLC25A28, SLC25A32, SLC25A45, SLC26A7, SLC29A1, SLC2A1, SLC2A10, SLC2A12, SLC2A14, SLC33A2, SLC35D1, SLC35F4, SLC35H1, SLC38A2, SLC38A6, SLC39A1, SLC39A10, SLC39A11, SLC39A12, SLC39A9, SLC3A2, SLC44A3, SLC48A1, SLC4A1AP, SLC7A5, SLC8A1, SLC9A4, SLC9A8, SLC9B2, SLC9D1, SLCO2A1, SLFN12, SLFN13, SLFN5, SLIT3, SLTM, SMAD1, SMAD3, SMAD6, SMARCE1, SMC3, SMC4, SMG9, SMIM19, SMIM3, SMIM38, SMNDC1, SMOC1, SMOX, SMURF2, SMYD3, SNAP23, SNAP25, SNRNP27, SNRNP35, SNRPD1, SNRPD3, SNRPN, SNU13, SNUPN, SNX1, SNX12, SNX29, SNX5, SOCS2, SOCS4, SORBS1, SORBS2, SORBS3, SORCS3, SORL1, SORT1, SOS1, SOX11, SOX13, SOX4, SOX5, SOX6, SP1, SP3, SPACA9, SPATA9, SPATS2, SPATS2L, SPCS2, SPDL1, SPEF2, SPEG, SPI1, SPIDR, SPIN1, SPINDOC, SPMIP2, SPPL2A, SPRED1, SPRED3, SPTB, SPTBN1, SREBF1, SREK1, SRGAP1, SRGAP3, SRRM1, SRRM2, SRSF1, SRSF10, SRSF3, SRSF5, SRSF6, SRSF7, SSBP3, SSH1, SSH2, SSPN, SSRP1, SSUH2, ST20-MTHFS, ST3GAL3, ST6GALNAC3, ST6GALNAC5, ST7L, STAG1, STAM2, STAMBP, STARD13, STARD7, STAT6, STAU2, STIP1, STK31, STK4, STMN1, STMN4, STN1, STPG2, STRIP1, STRN3, STRN4, SUB1, SUCLG2, SUFU, SUGCT, SUMF1, SUMF2, SUN3, SUSD1, SUV39H1, SVBP, SVIL, SYCE1L, SYDE1, SYN2, SYN3, SYNC, SYNGR4, SYNJ2, SYNJ2BP-COX16, SYNM, SYNPO, SYT14, SYT16, SYTL3, TAB1, TACC1, TAF12, TAF1B, TAF1D, TAF6, TAFA5, TAGLN2, TANC2, TANGO6, TAOK1, TAPBPL, TARDBP, TASOR, TAX1BP1, TBC1D16, TBC1D2, TBC1D5, TBL1X, TBL1XR1, TBPL1, TCERG1, TCERG1L, TCF12, TCF25, TCF7L2, TCP11L1, TDP1, TEC, TEDC1, TEF, TEK, TEN1, TENM2, TENM3, TENM4, TET1, TET3, TEX14, TEX48, TEX9, TFAP2A, TFAP4, TFG, TFPI, TG, TGFB2, TGFBI, TGFBR2, TGFBRAP1, TGIF1, TGM2, THADA, THAP10, THAP2, THAP7, THNSL1, THOP1, THRA, THRB, THSD4, THUMPD3, TIA1, TIAM2, TIMM9, TIMP2, TINAG, TIPIN, TK2, TKFC, TLCD4, TLCD4-RWDD3, TLE5, TLK1, TLK2, TLL1, TLN1, TLN2, TLNRD1, TM2D2, TM2D3, TM4SF19, TMBIM4, TMC1, TMCC1, TMCC3, TMCO4, TMEM101, TMEM106B, TMEM128, TMEM132D, TMEM141, TMEM17, TMEM184A, TMEM185B, TMEM200B, TMEM200C, TMEM217, TMEM229B, TMEM230, TMEM250, TMEM267, TMEM268, TMEM45A, TMEM69, TMEM80, TMEM92, TMEM94, TMEM9B, TMIGD3, TMPRSS5, TMPRSS7, TMX4, TNFRSF12A, TNFRSF1A, TNFSF8, TNIK, TNIP3, TNNT2, TNPO2, TNRC18, TNRC6B, TNS1, TNS2, TNS3, TNS4, TOB2, TOGARAM2, TOM1L2, TOMM7, TOP2A, TOP3B, TOPORS, TOR1AIP1, TOX, TOX2, TP53, TPI1, TPM4, TPST1, TPST2, TPT1, TPTEP2-CSNK1E, TRA, TRA2B, TRAM2, TRAPPC9, TRDMT1, TRERF1, TREX1, TRIB2, TRIM2, TRIM22, TRIM44, TRIM5, TRIM55, TRIM56, TRIM6, TRIM65, TRIM66, TRIO, TRIOBP, TRIP10, TRIP6, TRIR, TRMT5, TRNP1, TRNT1, TRPM2, TRPM8, TSC1, TSC22D2, TSEN15, TSGA10, TSHZ3, TSKU, TSLIG1, TSLIG2, TSLIG3B, TSNARE1, TSPAN14, TSPAN15, TSPAN5, TSPAN9, TTC28, TTC7A, TTI1, TTLL6, TUBA1B, TUBA1C, TUBB3, TUBB6, TUSC1, TXN2, TXNDC16, TXNL4A, TXNRD1, TXNRD2, TYMP, TYMS, TYW3, TZMP1, UBAP2L, UBC, UBE2D2, UBE2D3, UBE2E1, UBE2H, UBE2L3, UBE2Q2, UBE2R2, UBE2S, UBE2V2, UBE2Z, UBE3A, UBQLN1, UBR5, UBTF, UBXN8, UFC1, UGP2, UHRF1, ULK4, UMAD1, UNC5B, UNC5C, UNC5D, UNK, UPP1, UQCC1, UQCC2, USB1, USF1, USP10, USP22, USP24, USP32, USP39, USP40, USP42, USP47, USP54, UST, VAC14, VAMP2, VANGL1, VAPA, VAPB, VAT1L, VAV1, VCAN, VDAC1, VDAC2, VEZF1, VGF, VGLL4, VIM, VMP1, VOPP1, VPS50, VSIG10, VSIR, VWA8, VWF, VXN, WAC, WASHC5, WBP1L, WDR13, WDR33, WDR45, WDR70, WDR76, WEE1, WFDC3, WIPF1, WNT10B, WNT5A, WNT7A, WRAP53, WSB2, WWC1, WWP2, WWTR1, XBP1, XDH, XIRP2, XKR9, XPO1, XRCC5, YAP1, YBX3, YEATS2, YEATS4, YES1, YIPF6, YPEL2, YTHDF1, YTHDF3, YWHAG, YWHAQ, ZBED5, ZBTB1, ZBTB16, ZBTB2, ZBTB20, ZBTB25, ZBTB26, ZBTB38, ZBTB6, ZBTB7A, ZBTB7B, ZC3H11A, ZC3H4, ZC3H6, ZC3H7A, ZC3H7B, ZC3HAV1L, ZCCHC10, ZCCHC3, ZCCHC8, ZCWPW1, ZCWPW2, ZDHHC4, ZDHHC7, ZEB2, ZFAND5, ZFAND6, ZFAT, ZFHX3, ZFHX4, ZFP14, ZFP30, ZFP36L1, ZFP64, ZFP69B, ZFP82, ZFP91, ZFR, ZFTRAF1, ZFX, ZKSCAN2, ZKSCAN3, ZKSCAN4, ZKSCAN8, ZMAT1, ZMAT4, ZMIZ1, ZMYM1, ZMYM2, ZMYM4, ZMYND12, ZMYND8, ZNF134, ZNF135, ZNF146, ZNF148, ZNF207, ZNF217, ZNF219, ZNF236, ZNF24, ZNF263, ZNF274, ZNF280D, ZNF283, ZNF292, ZNF319, ZNF334, ZNF335, ZNF341, ZNF358, ZNF362, ZNF365, ZNF384, ZNF385B, ZNF395, ZNF404, ZNF407, ZNF41, ZNF410, ZNF420, ZNF423, ZNF426, ZNF460, ZNF462, ZNF48, ZNF487, ZNF503, ZNF532, ZNF565, ZNF566, ZNF580, ZNF581, ZNF582, ZNF607, ZNF608, ZNF618, ZNF621, ZNF628, ZNF652, ZNF687, ZNF706, ZNF710, ZNF740, ZNF76, ZNF787, ZNF827, ZNF830, ZNF843, ZNF846, ZNF99, ZNRF3, ZP3, ZSCAN21, ZSCAN22, ZSCAN25, ZSCAN30, ZSCAN31, ZSCAN9
Column: 41420_2025_2541_MOESM3_ESM.xlsx-BRD4-IP-DHT_peak-gene-symbol

Paper: PMC12152148
